Paper: PMC13633243 (part 4 of 4)
Gene lists read by software from the paper's tables and supplementary files (Rummagene). Names were converted to human gene symbols, whatever the organism studied; row order is not kept.

Column: 41467_2026_77903_MOESM25_ESM.xlsx-Figure_6h-Unnamed_1; 41467_2026_77903_MOESM25_ESM.xlsx-Supplementary_Figure_10d-Unnamed_1
Genes (10): AQP2, AVPR2, PAX8, SLC14A2, ELF5, SLC6A12, HIF1A, PAX2, SLC5A3, MUC20

Column: 41467_2026_77903_MOESM25_ESM.xlsx-Supplementary_Figure_10e-Unnamed_1
Genes (6): PIEZO1, PTGS1, COL4A3, ATP1B1, PFKFB3, VEGFA

Column: 41467_2026_77903_MOESM25_ESM.xlsx-Supplementary_Figure_12g-Unnamed_1
Genes (7): SLC6A12, AVPR2, AQP2, SLC14A2, PAX2, ELF5, PAX8
